Gene lists read by software from the paper's tables and supplementary files (Rummagene). Names were converted to human gene symbols, whatever the organism studied; row order is not kept.

Genes (20): ARID1A, BAP1, BRAF, CDK6, CDKN2A, EGFR, ERBB2, FBXW7, KRAS, MCL1, MET, NF1, PBRM1, PIK3CA, PTEN, ROS1, SMAD4, TP53, TSC1, VEGFA
Column: oncotarget-07-46750.nxml--Unnamed_0
Caption: Clinical studies with novel agents in early development are summarized in Table **4**  Targeted therapies in developmentIDH1IDH2IDH1/2FGFR2FGFR4EGFREGFR/HER2EGFR, HER2, HER4VEGFEGFR, VEGFVEGFRc-METMTORMEKAKTROS1ALKVEGFR,PDGFR,RAF, KITEGFR, Ras, Raf, VEGFR, PDGFRVEGFR/PDGFR/Raf /MEKc-KIT, FGFR, PDGFR and VEGFRPD-1PD-L1CK2Cancer stemness kinaseDkk-1ICAM-1

Genes (14): AKT1, ALK, CD274, EGFR, FGFR2, FGFR4, ICAM1, IDH1, IDH2, KDR, MAP2K7, MTOR, ROS1, VEGFA
Column: oncotarget-07-46750.nxml--Target

Paper: PMC5216834
